Paper: PMC10841386
Source: Rummagene, which extracts columns of genes from supplementary tables. Genes are given as human symbols even where the study used another organism, and not in the table's order.

Column: v319.xml-Table_4-Gene_Symbol
Genes (50): ADAM12 ADGRA2 ANTXR1 ASPN BAP1 C1QTNF6 C4BPA CA12 CACNB3 CEBPA CENPF CFD CHRD CHRNA3 CKAP4 CTIF DPYSL3 FBN2 FNDC1 GRIA4 GSN GXYLT2 HMGB3 KIF11 KIF1C KIF23 KIF4A KLC2 KPNA2 LTBP4 MEGF6 MLKL MTSS2 MYBL2 MYO1B P4HA3 PCOLCE2 PHACTR3 PLPP5 PMEPA1 RRM2 SDC1 SLC7A8 TIPE3 TNC TOP2A TPX2 TTYH2 VMP1 VOPP1
